Paper: PMC4435974
Gene lists read by software from the paper's tables and supplementary files (Rummagene). Names were converted to human gene symbols, whatever the organism studied; row order is not kept.

Column: v1.xml-Table_2-Gene_name
Genes (9): SETD2 DDX21 BIRC2 SNW1 PLOD2 HNRNPA3 NFYB WIF1 PTPRK
